Paper: PMC10357656
Gene lists read by software from the paper's tables and supplementary files (Rummagene). Names were converted to human gene symbols, whatever the organism studied; row order is not kept.

Column: jitc-2023-006694supp005.pdf-0-Protein
Genes (6): BTLA, IL10, IL15, IL2, IL6, TNFSF14
